Source: Rummagene, which extracts columns of genes from supplementary tables. Genes are given as human symbols even where the study used another organism, and not in the table's order.

Genes (6): ERAP2, ZP3, HLA-DPB1, UGT2B17, HLA-DQB1, DDX17
Column: 1753-6561-1-S1-S79.nxml--Unnamed_0
Caption: Prior to the linkage analysis, the 55 phenotypes (45 expression phenotype + **1**)  Expression phenotypes with the strongest agreement and evidence of linkage for the Morley et al. [2], single-probe, and principal-components analysesGeneCH13L2ZP3PSPHLDDX17UGT2B17LRAPHLA-DQB1HLA-DPB1

Paper: PMC2367556
